Paper: PMC5364369
Gene lists read by software from the paper's tables and supplementary files (Rummagene). Names were converted to human gene symbols, whatever the organism studied; row order is not kept.

Column: mmc2.xlsx-S1_all_identified-T_Gene_names
Caption: between both samples. After removal of potential contaminants, 874 proteins were quantified in total (**Table S1**)  Table S1. List of Proteins Identified by Mass Spectrometry in PR Interactome, Related to Figure 5
Genes (1705): AARS1, AARSD1, ABCC1, ABCF1, ABCF2, ABI1, ABI2, ABLIM1, ABRAXAS2, ACACA, ACAD9, ACBD3, ACE, ACIN1, ACLY, ACSL3, ACTBL2, ACTL6A, ACTN1, ACTN4, ACTR10, ACTR1A, ACTR1B, ACTR2, ACTR3, ADD1, ADGRG1, ADNP, ADRM1, AFG2A, AFG2B, AGTRAP, AHCY, AHCYL1, AHNAK, AHNAK2, AHSA1, AIFM1, AIMP1, AIMP2, AIP, AK3, AK6, AKAP12, AKT1S1, ALB, ALDH16A1, ALDH18A1, ALDH3A2, ALDOA, ALPL, AMPD2, ANAPC1, ANAPC16, ANAPC2, ANAPC7, ANKFY1, ANKHD1, ANKRD28, ANKZF1, ANP32A, ANP32B, ANP32E, ANXA1, ANXA6, ANXA7, AP1M1, AP2B1, AP2M1, AP3B1, AP3D1, AP3M1, AP3S1, AP5Z1, APEH, API5, APMAP, APPL1, APPL2, AQR, ARCN1, ARF4, ARFGAP1, ARFGAP2, ARFGEF2, ARHGAP1, ARHGAP17, ARHGEF1, ARHGEF10, ARHGEF2, ARHGEF7, ARID1A, ARL1, ARL6IP5, ARMCX2, ARPC4, ASCC1, ASCC3, ASPH, ATAD2, ATAD3A, ATAD3B, ATG3, ATG9A, ATP1B1, ATP1B3, ATP5F1A, ATP5F1B, ATP5F1C, ATP5MG, ATP5PB, ATP5PD, ATP5PF, ATP5PO, ATP6V0A1, ATP6V1A, ATP6V1B2, ATP6V1E1, ATR, ATRX, ATXN10, AUP1, AVEN, B4GALT1, BABAM1, BABAM2, BAG2, BAG3, BAG5, BAG6, BANF1, BASP1, BAZ1B, BAZ2B, BCAP31, BCAS2, BCKDHA, BCL7C, BCLAF1, BICD1, BICD2, BOD1L1, BOP1, BRCC3, BRD10, BRD3, BRD8, BRIX1, BRK1, BSG, BST2, BTF3, BUB3, BZW1, C11orf98, C1QBP, C8orf33, CACYBP, CAD, CALCOCO1, CALD1, CALM1, CALML5, CALR, CALU, CAMK2D, CAND1, CANX, CAP1, CAPG, CAPN2, CAPNS1, CAPRIN1, CAPZA1, CAPZA2, CAPZB, CARMIL1, CAST, CAV1, CAVIN1, CBLL1, CBX3, CBX5, CC2D1A, CCAR1, CCAR2, CCDC127, CCDC22, CCDC47, CCDC6, CCDC9, CCNB1, CCNH, CCT2, CCT3, CCT4, CCT5, CCT6A, CCT7, CCT8, CD109, CD276, CD2BP2, CD44, CD9, CDC26, CDC27, CDC37, CDC42, CDC42BPB, CDC42EP4, CDC5L, CDC73, CDK2, CDKN2AIP, CENPF, CEP43, CEPT1, CFDP1, CFL1, CGREF1, CHAMP1, CHD3, CHD4, CHERP, CHMP4B, CHMP5, CHTF18, CIAO2B, CISD2, CKAP4, CKAP5, CKB, CLASP1, CLIC1, CLINT1, CLIP1, CLN6, CLNS1A, CLPTM1L, CLPX, CLTA, CLTB, CLTC, CLU, CLUH, CNBP, CNN2, CNN3, CNOT1, CNOT12, CNOT3, CNOT9, CNPY2, CNTNAP1, COG3, COIL, COL12A1, COL14A1, COL3A1, COL5A1, COLGALT1, COMMD1, COMMD9, COPA, COPB1, COPB2, COPE, COPG1, COPG2, COPS2, COPS3, COPS4, COPS5, COPS6, COPS7A, COPS7B, COPS8, COPS9, COPZ1, CORO1B, COX4I1, COX5A, COX6A1, COX6C, COX7A2, COX7C, CPNE1, CPS1, CPSF3, CPSF6, CPSF7, CRTAP, CRYAB, CSDE1, CSE1L, CSNK2A2, CSNK2B, CSRP1, CSTF1, CTCF, CTNNA1, CTNNB1, CTNNBL1, CTNND1, CTPS1, CTR9, CTTN, CUEDC1, CUTA, CUX1, CWC27, CYB5A, CYB5B, CYB5R3, DAB2, DAP3, DARS1, DAXX, DBN1, DBNL, DCAF1, DCAF7, DCAF8, DCD, DCK, DCTN1, DCTN2, DCTN4, DCTPP1, DDB1, DDI2, DDOST, DDRGK1, DDX1, DDX17, DDX20, DDX21, DDX23, DDX24, DDX27, DDX28, DDX39A, DDX39B, DDX42, DDX46, DDX5, DEGS1, DEK, DENND4C, DERA, DFFA, DHX15, DHX16, DHX38, DHX9, DIABLO, DIAPH1, DIPK2A, DIS3, DKC1, DLAT, DLST, DMAP1, DNAAF5, DNAH5, DNAJA1, DNAJA2, DNAJA3, DNAJB11, DNAJC1, DNAJC13, DNAJC21, DNM1L, DNMBP, DNMT1, DPF2, DPY30, DPYSL2, DR1, DRAP1, DRG1, DSG1, DSG2, DSP, DST, DSTN, DVL2, DYNC1H1, DYNC1I2, DYNC1LI1, DYNC1LI2, EAPP, EBNA1BP2, EBP, ECE1, ECPAS, EDC4, EEF1B2, EEF1D, EEF1E1, EEF1G, EEF2, EEF2K, EFTUD2, EGFR, EHBP1L1, EHD1, EHD2, EIF1, EIF2B2, EIF2B3, EIF2B4, EIF2B5, EIF2S1, EIF2S2, EIF3A, EIF3B, EIF3D, EIF3E, EIF3F, EIF3G, EIF3H, EIF3I, EIF3J, EIF3K, EIF3L, EIF3M, EIF4A1, EIF4A2, EIF4A3, EIF4B, EIF4E, EIF4E2, EIF4G1, EIF4G2, EIF4G3, EIF5, EIF5B, EIF6, ELAVL1, ELOC, ELP1, ELP2, ELP3, EMC1, EMC7, EMD, EML3, EML4, ENDOD1, ENG, ENO1, EPB41L1, EPB41L2, EPHX1, EPM2AIP1, EPN1, EPPK1, EPRS1, EPS15L1, ERC1, ERGIC1, ERH, ERP29, ERP44, ESYT1, ESYT2, ETF1, EXOC3, EXOC4, EXOSC1, EXOSC10, EXOSC2, EXOSC3, EXOSC4, EXOSC5, EXOSC6, EXOSC7, EXOSC9, EZR, F8A1, FABP5, FADS1, FAF1, FAF2, FAM114A1, FANCD2, FARSA, FASN, FBL, FBXO2, FBXO38, FBXO7, FBXW5, FEN1, FERMT2, FHL2, FIP1L1, FIS1, FKBP10, FKBP11, FKBP15, FKBP2, FKBP4, FKBP8, FLII, FLNA, FLNB, FLNC, FLOT1, FLOT2, FMNL1, FMR1, FNBP1L, FNBP4, FNDC3A, FTSJ3, FUBP3, FXR1, FXR2, FYCO1, G3BP1, G3BP2, GADD45GIP1, GALK1, GALNT1, GALNT2, GALNTL5, GANAB, GAPDH, GAPVD1, GART, GATAD2A, GATAD2B, GBE1, GBF1, GCLM, GCN1, GEMIN5, GET3, GFPT1, GGCX, GIGYF2, GINS2, GINS4, GIT1, GLMN, GMPS, GNAI1, GNAS, GNB1, GNB2, GNE, GNG12, GNL1, GNL2, GNL3, GOLGA1, GOLGA2, GOLGA3, GOLGA4, GOLGB1, GOLIM4, GOSR1, GOSR2, GPAA1, GPC1, GPD2, GPHN, GPKOW, GPS1, GRIPAP1, GRSF1, GRWD1, GSN, GSTP1, GTF2A1, GTF2E1, GTF2F1, GTF2F2, GTF2I, GTF3C1, GTF3C3, GTF3C4, GTF3C5, GTPBP4, H3C1, H3C15, H4C1, HACD3, HACL2, HADHA, HADHB, HAT1, HDAC1, HDAC2, HDAC7, HDGF, HDGFL2, HDLBP, HEATR1, HEATR6, HELLS, HERC1, HEXIM1, HGH1, HGS, HINT1, HIP1, HIRIP3, HK2, HLA-A, HLA-B, HLA-C, HMOX1, HMOX2, HNRNPA0, HNRNPA2B1, HNRNPA3, HNRNPAB, HNRNPD, HNRNPDL, HNRNPF, HNRNPH1, HNRNPH2, HNRNPH3, HNRNPK, HNRNPL, HNRNPM, HNRNPR, HNRNPU, HNRNPUL1, HNRNPUL2, HOOK3, HP1BP3, HSD17B12, HSD17B4, HSDL2, HSP90AA1, HSP90AB1, HSP90B1, HSPA5, HSPA8, HSPA9, HSPB1, HSPD1, HSPE1, HSPG2, HSPH1, HTATSF1, HUWE1, HYOU1, IARS1, IFITM3, IGBP1, IGF2R, IK, IKBIP, IKBKB, IKBKG, ILF2, ILF3, ILK, IMMT, IMPDH1, IMPDH2, INF2, ING4, INIP, INPPL1, INTS3, IPO4, IPO5, IPO7, IPO9, IQGAP1, IQGAP2, IRS2, ISY1, ITGA11, ITGA3, ITGA5, ITGA6, ITGAV, ITGB1, ITGB4, ITGB5, ITPR1, ITPRID2, IWS1, JUP, KANK2, KANK4, KARS1, KATNAL2, KAZN, KCMF1, KCTD12, KDM1A, KDSR, KHDRBS1, KIF11, KIF13B, KIF15, KIF20A, KIF21A, KIF2A, KIF4A, KIF5B, KLC1, KLC2, KLC4, KPNA1, KPNA2, KPNA4, KPNB1, KPRP, KRT1, KRT10, KRT14, KRT16, KRT17, KRT18, KRT2, KRT5, KRT6B, KRT7, KRT8, KRT9, KTN1, L1CAM, LAMB1, LAMP1, LAMTOR1, LARP1, LARP4B, LARP7, LARS1, LASP1, LBR, LCMT2, LCN1, LGALS1, LGALS3BP, LIMA1, LIMCH1, LIMD1, LMAN1, LMAN2, LMNA, LMNB1, LMNB2, LMO7, LPCAT1, LPL, LPP, LRBA, LRP1, LRPPRC, LRRC40, LRRC47, LRRC59, LRRFIP1, LRRFIP2, LRWD1, LSM2, LSM8, LUC7L2, LUC7L3, LYPLA2, LYZ, MACF1, MACROH2A1, MAD1L1, MAGT1, MAN1C1, MANF, MAP1A, MAP1B, MAP2K4, MAP4, MAPKAP1, MAPRE1, MAPRE2, MAT2A, MATR3, MBD2, MBD3, MBP, MCAM, MCCC2, MCM2, MCM3, MCM4, MCM5, MCM6, MCM7, MDC1, MDN1, METAP2, MFAP1, MFF, MGST3, MIA3, MIF, MISP, MKI67, MNAT1, MOCOS, MOCS3, MOGS, MPRIP, MRC2, MRE11, MRFAP1, MRPL13, MRPL15, MRPL18, MRPL19, MRPL2, MRPL20, MRPL23, MRPL24, MRPL27, MRPL28, MRPL30, MRPL37, MRPL38, MRPL39, MRPL4, MRPL43, MRPL44, MRPL47, MRPL49, MRPL50, MRPS14, MRPS22, MRPS35, MRPS7, MRPS9, MRTO4, MSH2, MSH6, MSI2, MSLN, MSN, MT-CO2, MTA1, MTA2, MTCH2, MTDH, MTHFD1, MTOR, MTREX, MUC16, MVP, MYCBP, MYCBP2, MYG1, MYH10, MYH14, MYH9, MYL6, MYL9, MYO1C, MYOF, MZT1, NAA38, NACA, NAP1L1, NAP1L4, NAPA, NAPG, NASP, NAT10, NCAPD2, NCAPG, NCAPH, NCBP1, NCBP2, NCBP3, NCEH1, NCKAP1, NCKIPSD, NCLN, NCOR1, NCOR2, NCSTN, NDRG1, NDUFA5, NDUFAF2, NDUFS2, NDUFS3, NEB, NEDD8, NEK7, NEK9, NELFA, NELFB, NELFE, NFATC2IP, NFIB, NFKB1, NFX1, NHERF1, NIBAN2, NLRP2, NNT, NOB1, NOC4L, NOL10, NOL3, NOLC1, NONO, NOP2, NOP53, NOP56, NOP58, NOP9, NPLOC4, NPM1, NPM3, NPR1, NPR3, NPTN, NR3C1, NSF, NSFL1C, NSUN2, NT5C2, NUBP2, NUCB1, NUCB2, NUCKS1, NUCLEOLIN, NUDC, NUDT21, NUMA1, NUP107, NUP133, NUP155, NUP188, NUP210, NUP214, NUP43, NUP62, NUP93, NUP98, NVL, OGDH, ORC3, OSGEP, OSTC, OSTF1, OTUB1, OXSR1, P3H1, P3H3, P3H4, P4HA1, P4HA2, P4HB, PABPC4, PABPN1, PACSIN2, PACSIN3, PAF1, PAFAH1B1, PAG1, PAICS, PALLD, PALM2AKAP2, PALMD, PANK4, PAPSS1, PARP1, PARVA, PATL1, PAXX, PBRM1, PBX3, PBXIP1, PC, PCBP1, PCBP2, PCBP3, PCID2, PCM1, PCNA, PCNT, PCYT1A, PDCD4, PDCD5, PDCD6, PDCD6IP, PDE12, PDE3A, PDE4D, PDE4DIP, PDHB, PDIA3, PDIA4, PDIA6, PDLIM2, PDLIM5, PDLIM7, PDXDC1, PEG10, PELO, PELP1, PES1, PFDN1, PFDN2, PFDN4, PFDN5, PFDN6, PFN1, PGRMC1, PGRMC2, PHAX, PHB1, PHB2, PHF10, PHF3, PHGDH, PHIP, PHRF1, PICALM, PIGT, PIH1D1, PIN1, PIP, PKM, PKN2, PLA2G4A, PLAA, PLD1, PLEC, PLEKHA5, PLEKHS1, PLIN3, PLOD1, PLOD3, PLRG1, PLXNB2, PML, PMVK, PNKD, PNN, PODNL1, POLA1, POLA2, POLD1, POLE3, POLR1A, POLR1C, POLR2A, POLR2B, POLR2D, POLR2I, POLR2L, POLR3A, POMT1, PON2, POP7, POR, PPAT, PPIA, PPIB, PPIL4, PPL, PPM1G, PPP1CA, PPP1CB, PPP1CC, PPP1R12A, PPP1R13L, PPP1R18, PPP1R7, PPP2CA, PPP2R1A, PPP2R5D, PPP4R2, PPP6C, PPP6R3, PQBP1, PRAF2, PRCC, PRDX1, PRDX2, PRDX3, PRDX4, PRKAA1, PRKACA, PRKAR1A, PRKAR2A, PRKCSH, PRKDC, PRMT1, PRMT5, PRP4K, PRPF19, PRPF3, PRPF31, PRPF38A, PRPF4, PRPF40A, PRPF6, PRPF8, PRPS1, PRPS2, PRPSAP1, PRPSAP2, PRRC1, PRRC2B, PRRC2C, PRUNE2, PSAP, PSMA1, PSMA2, PSMA3, PSMA4, PSMA5, PSMA6, PSMA7, PSMB1, PSMB2, PSMB3, PSMB4, PSMB5, PSMB6, PSMB7, PSMB8, PSMC1, PSMC2, PSMC3, PSMC4, PSMC5, PSMC6, PSMD1, PSMD11, PSMD12, PSMD13, PSMD14, PSMD2, PSMD3, PSMD4, PSMD5, PSMD6, PSMD7, PSMD8, PSMD9, PSME2, PSME3, PSME3IP1, PSMF1, PSMG1, PTBP1, PTCD3, PTGES2, PTGES3, PTGFRN, PTK2, PTMA, PTMS, PTPN12, PTPN23, PUF60, PUM2, PURA, PWP2, PXDN, PXN, PYCR1, PYCR2, PYCR3, QTRT1, RAB14, RAB1A, RAB21, RAB31, RAB3GAP1, RAB5B, RAB5C, RAB7A, RAB8A, RABEP1, RABEP2, RABGAP1, RABL6, RAC1, RACK1, RAD21, RAD50, RAET1G, RAI14, RALY, RAN, RANBP2, RANBP3, RANBP9, RANGAP1, RARS1, RBBP4, RBBP7, RBFOX2, RBM10, RBM14, RBM17, RBM19, RBM25, RBM26, RBM27, RBM28, RBM3, RBM33, RBM39, RBM5, RCCD1, RCL1, RCN1, RCN2, RCOR1, RDX, REEP4, REPIN1, REPS1, RETREG3, RFC2, RFC4, RHOA, RHOC, RHOG, RIC8A, RIMOC1, RING1, RIOK1, RMDN3, RNF113A, RNF20, RNF213, RNF40, RNH1, RNPS1, RO60, ROCK2, RPA1, RPA2, RPA3, RPAP1, RPAP3, RPL10, RPL10A, RPL11, RPL12, RPL13, RPL13A, RPL14, RPL15, RPL17, RPL18, RPL18A, RPL19, RPL21, RPL22, RPL23, RPL23A, RPL24, RPL27, RPL27A, RPL28, RPL3, RPL30, RPL32, RPL35, RPL35A, RPL36, RPL38, RPL4, RPL5, RPL6, RPL7, RPL7A, RPL8, RPL9, RPLP1, RPLP2, RPN1, RPN2, RPP30, RPRD1B, RPRD2, RPS11, RPS12, RPS13, RPS14, RPS15, RPS15A, RPS16, RPS17, RPS18, RPS19, RPS2, RPS20, RPS21, RPS23, RPS24, RPS28, RPS3, RPS3A, RPS4X, RPS5, RPS6, RPS6KA1, RPS6KA3, RPS7, RPS8, RPS9, RPSA, RPTOR, RRBP1, RSF1, RSU1, RTCB, RTF1, RTN4, RTRAF, RUFY1, RUVBL1, RUVBL2, S100A6, S100A7, S100A9, SAE1, SAFB2, SAP18, SAP30BP, SART1, SART3, SBF1, SCAMP2, SCAMP3, SCARB1, SCD, SCFD1, SCO1, SCRIB, SCYL1, SDCBP, SDF2L1, SDF4, SDHA, SDR39U1, SEC13, SEC16A, SEC22B, SEC23A, SEC23IP, SEC24A, SEC24B, SEC24C, SEC31A, SEC61A1, SEC63, SEL1L, SERPINH1, SET, SF3A1, SF3A2, SF3A3, SF3B1, SF3B2, SF3B3, SF3B4, SF3B5, SF3B6, SFN, SFXN1, SH3BP4, SH3GL1, SH3GL2, SH3GLB1, SH3GLB2, SHOC2, SHTN1, SIGMAR1, SIN3A, SKIC2, SKIC3, SKIC8, SLC12A2, SLC1A5, SLC25A13, SLC25A24, SLC25A5, SLC2A1, SLC3A2, SLC4A2, SLC7A1, SMARCA2, SMARCA4, SMARCA5, SMARCB1, SMARCC1, SMARCC2, SMARCE1, SMC1A, SMC2, SMC3, SMC4, SMN1, SMU1, SNAP23, SNAPIN, SND1, SNRNP200, SNRNP40, SNRNP70, SNRPA, SNRPA1, SNRPB2, SNRPC, SNRPD1, SNRPD2, SNRPD3, SNRPE, SNU13, SNW1, SNX1, SNX2, SNX5, SNX6, SON, SORBS2, SORD, SPAG9, SPART, SPC24, SPCS2, SPDL1, SPR, SPTAN1, SPTBN1, SPTBN2, SPTBN5, SQSTM1, SRI, SRP14, SRP19, SRP68, SRP72, SRPRA, SRRM1, SRRM2, SRRT, SRSF1, SRSF10, SRSF11, SRSF2, SRSF3, SRSF4, SRSF5, SRSF6, SRSF7, SRSF9, SSB, SSBP1, SSR1, SSR3, SSR4, SSRP1, STAG2, STAM, STAT1, STAT3, STIP1, STOM, STOML2, STRAP, STRN, STRN3, STRN4, STT3B, STUB1, STX12, STXBP1, SUB1, SUGT1, SUPT16H, SUPT4H1, SUPT5H, SUPT6H, SURF4, SVIL, SWAP70, SYAP1, SYMPK, SYNCRIP, SYPL1, TACSTD2, TAGLN2, TAPBP, TARDBP, TARS2, TBC1D2, TBC1D4, TBCD, TBL3, TCIRG1, TCOF1, TCP1, TECR, TELO2, TERF2IP, TFG, TFIP11, TFRC, TGFB1I1, TGM2, THOC6, THRAP3, THY1, TIMM13, TIMM8A, TJP1, TJP2, TKT, TLE3, TLN1, TLN2, TM9SF2, TMED10, TMED4, TMED9, TMEM109, TMEM165, TMEM205, TMEM43, TMF1, TMOD1, TMOD3, TMPO, TMT1A, TNPO1, TNPO3, TOLLIP, TOM1, TOMM22, TOMM70, TOP2A, TOR1AIP1, TOR1AIP2, TP53BP1, TPBG, TPD52, TPD52L2, TPM1, TPM2, TPM3, TPM4, TPP2, TPR, TRA2A, TRA2B, TRAF2, TRANK1, TRAP1, TRAPPC12, TRIM16, TRIM25, TRIM28, TRIM32, TRIM56, TRIOBP, TRIP10, TRIP11, TRIP13, TRIP4, TRIP6, TRMT112, TSC1, TSC2, TSEN34, TSG101, TSNAX, TSPYL1, TSR1, TTC1, TTLL12, TTN, TUBA1B, TUBA1C, TUBA4A, TUBB, TUBB3, TUBB4A, TUBB4B, TUBB6, TUBB8, TUBGCP2, TUFM, TUSC1, TWF1, TXNDC9, U2AF2, UBA1, UBA2, UBAP1, UBAP2L, UBE2O, UBE4A, UBL4A, UBR4, UBR5, UBTF, UBXN1, UBXN7, UCHL5, UFD1, UFM1, UGGT1, UNC13D, UNC45A, UPF1, UQCRB, UQCRC1, UQCRC2, UQCRH, UQCRQ, USO1, USP10, USP14, USP47, USP5, USP7, USP9X, UTP14A, VAC14, VAMP2, VAMP3, VAPA, VAPB, VARS1, VASN, VAT1, VCL, VCP, VDAC1, VDAC2, VDAC3, VIM, VMP1, VPS11, VPS16, VPS26A, VPS29, VPS35, VPS52, WAPL, WASF2, WASHC3, WASHC4, WASHC5, WBP11, WDHD1, WDR1, WDR11, WDR18, WDR33, WDR43, WDR44, WDR55, WDR6, WDR77, WRAP53, WTAP, XAB2, XIAP, XPO1, XPO5, XPO7, XRCC1, XRCC5, XRCC6, XRN2, YKT6, YLPM1, YWHAB, YWHAE, YWHAG, YWHAH, YWHAQ, YWHAZ, ZC3H14, ZC3H15, ZC3H4, ZC3HAV1, ZFC3H1, ZNF326, ZNF622, ZNF710, ZNHIT2, ZW10, ZYX

Column: mmc2.xlsx-S2_identified_in_2_replicates_A-T_Gene_names
Genes (815): ABRAXAS2, ACACA, ACBD3, ACIN1, ACLY, ACSL3, ACTL6A, ACTN1, ACTN4, ACTR1A, ACTR2, ACTR3, ADD1, AFG2B, AHNAK, AHNAK2, AHSA1, AIFM1, AIMP1, AKAP12, ALDH18A1, ALPL, ANAPC1, ANKFY1, ANKHD1, ANP32A, ANP32B, ANP32E, AP1M1, AP3D1, AP3M1, APEH, ARCN1, ARHGAP17, ARHGEF2, ARPC4, ASCC3, ASPH, ATAD3A, ATAD3B, ATP1B3, ATP5F1A, ATP5F1B, ATP5MG, ATP5PD, ATP5PO, ATP6V1A, ATRX, ATXN10, AUP1, B4GALT1, BABAM2, BAG2, BAG3, BAG6, BANF1, BASP1, BCLAF1, BICD2, BRCC3, BSG, BST2, CAD, CALCOCO1, CALM1, CALR, CALU, CAND1, CANX, CAPG, CAPN2, CAPNS1, CAPZA1, CAPZA2, CAPZB, CAVIN1, CCAR1, CCAR2, CCT2, CCT3, CCT4, CCT5, CCT6A, CCT7, CCT8, CD109, CD44, CDC37, CDC42, CDC42BPB, CDC5L, CDK2, CHD3, CHD4, CIAO2B, CKAP4, CKAP5, CLINT1, CLIP1, CLNS1A, CLPTM1L, CLTA, CLTC, CLU, CNOT12, CNPY2, COL12A1, COL5A1, COPA, COPB1, COPB2, COPE, COPG1, COPS4, COPS7A, COPS8, COPZ1, COX5A, COX6A1, CPS1, CPSF7, CRTAP, CRYAB, CSE1L, CSNK2A2, CSNK2B, CTNNA1, CTNNB1, CTPS1, CTTN, CUX1, CYB5R3, DAB2, DBN1, DCD, DCTN1, DCTN2, DCTN4, DDB1, DDOST, DDX17, DDX23, DDX27, DDX39B, DDX42, DDX46, DDX5, DENND4C, DHX15, DHX16, DHX38, DHX9, DIAPH1, DKC1, DLAT, DLST, DNAH5, DNAJA1, DNAJA2, DNAJB11, DNM1L, DNMBP, DSG2, DSP, DVL2, DYNC1H1, DYNC1LI2, ECE1, ECPAS, EDC4, EEF1B2, EEF1D, EEF1G, EEF2, EFTUD2, EHBP1L1, EIF2B3, EIF3A, EIF3B, EIF3D, EIF3E, EIF3F, EIF3G, EIF3H, EIF3I, EIF3J, EIF3K, EIF3L, EIF3M, EIF4A1, EIF4A3, EIF4B, EIF4E2, EIF4G1, EIF5B, ELP1, ELP2, ELP3, EMC1, EMC7, ENG, ENO1, EPB41L1, EPB41L2, EPHX1, EPPK1, EPRS1, ERC1, ERGIC1, ERH, ERP44, ESYT1, EXOSC10, EXOSC2, EXOSC3, EXOSC5, EXOSC7, EZR, FAF1, FASN, FBL, FEN1, FERMT2, FIP1L1, FKBP10, FKBP11, FLII, FLNA, FLNB, FLNC, FLOT1, FLOT2, FNDC3A, FTSJ3, FXR1, FXR2, FYCO1, G3BP1, G3BP2, GADD45GIP1, GALNT2, GANAB, GAPDH, GAPVD1, GATAD2B, GBF1, GCLM, GCN1, GEMIN5, GET3, GIGYF2, GIT1, GNG12, GNL1, GNL2, GOLGA2, GOLGA3, GOLGA4, GOLGB1, GOLIM4, GPHN, GPKOW, GRIPAP1, GRSF1, GSN, GTF2F1, GTF2F2, GTF2I, GTF3C5, H4C1, HACL2, HADHA, HADHB, HAT1, HDAC1, HDLBP, HEXIM1, HIRIP3, HLA-A, HLA-C, HNRNPA2B1, HNRNPF, HNRNPH1, HNRNPH2, HNRNPH3, HNRNPK, HNRNPL, HNRNPM, HNRNPU, HNRNPUL1, HNRNPUL2, HSD17B4, HSDL2, HSP90AA1, HSP90AB1, HSP90B1, HSPA5, HSPA8, HSPB1, HSPD1, HTATSF1, HUWE1, IARS1, IGBP1, IGF2R, IK, IKBKG, IMMT, IMPDH1, IMPDH2, INF2, IPO4, IPO7, IPO9, IQGAP1, IRS2, ITGA11, ITGA3, ITGA5, ITGA6, ITGAV, ITGB1, ITGB4, ITGB5, ITPR1, IWS1, JUP, KANK2, KDM1A, KHDRBS1, KIF5B, KPNA1, KPNA2, KPNB1, KRT1, KRT10, KRT14, KRT17, KRT18, KRT2, KRT5, KRT7, KRT8, KRT9, KTN1, LAMP1, LAMTOR1, LARP1, LARS1, LGALS1, LGALS3BP, LIMCH1, LMAN1, LMAN2, LMNA, LMNB1, LMNB2, LPCAT1, LRBA, LRRC59, LRRFIP1, LSM2, LYPLA2, MACF1, MACROH2A1, MAD1L1, MANF, MAP1B, MAP4, MATR3, MBP, MCAM, MCM2, MCM3, MCM4, MCM5, MCM6, MCM7, MDC1, MDN1, MFF, MISP, MOCOS, MOGS, MPRIP, MRE11, MRPL13, MRPL15, MRPL23, MRPL24, MRPL28, MRPL37, MRPL4, MRPL47, MRPL49, MRPS7, MRPS9, MSH2, MSLN, MSN, MT-CO2, MTA2, MTHFD1, MTOR, MTREX, MUC16, MVP, MYH10, MYH9, MYL6, MYL9, MYO1C, MYOF, NACA, NAP1L1, NAP1L4, NCAPD2, NCAPH, NCBP1, NCBP3, NCOR1, NEDD8, NHERF1, NIBAN2, NNT, NOB1, NOC4L, NOL3, NPM1, NPR3, NSUN2, NUCB1, NUCB2, NUCKS1, NUCLEOLIN, NUMA1, NUP210, NUP214, NUP93, OGDH, OTUB1, OXSR1, P3H1, P3H3, P4HA1, P4HA2, P4HB, PABPC4, PABPN1, PACSIN3, PAF1, PALLD, PALM2AKAP2, PALMD, PARP1, PBXIP1, PC, PCBP1, PCBP2, PCNA, PDCD4, PDCD6, PDCD6IP, PDE3A, PDE4D, PDIA3, PDIA6, PDXDC1, PEG10, PGRMC1, PGRMC2, PHAX, PHB1, PHB2, PHF10, PHGDH, PKM, PKN2, PLA2G4A, PLEC, PLIN3, PLOD1, PLOD3, PML, PMVK, PNN, POLR1C, POLR2A, POLR2B, PON2, PPIA, PPIB, PPIL4, PPL, PPM1G, PPP1CA, PPP1R12A, PPP1R13L, PPP2CA, PPP2R1A, PPP4R2, PRDX4, PRKAR2A, PRKCSH, PRKDC, PRMT5, PRPF19, PRPF3, PRPF4, PRPF40A, PRPF6, PRPF8, PRPS1, PRPS2, PRPSAP1, PRPSAP2, PRUNE2, PSMA1, PSMA2, PSMA4, PSMA5, PSMA6, PSMA7, PSMB1, PSMB3, PSMB5, PSMC1, PSMC2, PSMC3, PSMC4, PSMC5, PSMC6, PSMD1, PSMD11, PSMD12, PSMD13, PSMD14, PSMD2, PSMD3, PSMD4, PSMD5, PSMD6, PSMD7, PSMF1, PTBP1, PTGES2, PTGES3, PTGFRN, PTPN23, PUF60, RAB14, RAB21, RAB3GAP1, RAB7A, RABEP1, RABGAP1, RAC1, RAD21, RAD50, RALY, RANBP2, RANBP9, RANGAP1, RARS1, RBBP4, RBBP7, RBM10, RBM14, RBM25, RBM3, RCN1, RDX, RHOC, RNF40, RNH1, RNPS1, RO60, ROCK2, RPA1, RPA3, RPAP1, RPAP3, RPL10, RPL10A, RPL13, RPL13A, RPL15, RPL17, RPL18, RPL21, RPL22, RPL23, RPL24, RPL27, RPL27A, RPL28, RPL3, RPL30, RPL35A, RPL36, RPL38, RPL4, RPL5, RPL6, RPL7, RPL7A, RPL8, RPLP1, RPLP2, RPN1, RPN2, RPP30, RPS12, RPS13, RPS14, RPS16, RPS17, RPS18, RPS2, RPS21, RPS3, RPS5, RPS6, RPS7, RPS8, RPS9, RPSA, RRBP1, RTN4, RUVBL1, RUVBL2, SAP18, SAP30BP, SART1, SART3, SCAMP3, SCO1, SCRIB, SCYL1, SDCBP, SEC16A, SEC22B, SEC23A, SEC23IP, SEC24A, SEC24C, SEC31A, SEC63, SERPINH1, SET, SF3A1, SF3B1, SF3B2, SF3B3, SF3B4, SF3B5, SFXN1, SH3GL2, SH3GLB2, SIN3A, SKIC2, SLC12A2, SLC1A5, SLC25A5, SLC2A1, SLC3A2, SMARCA2, SMARCA4, SMARCA5, SMARCC1, SMARCC2, SMARCE1, SMC1A, SMC2, SMC3, SMC4, SMU1, SNRNP200, SNRNP40, SNRNP70, SNRPA, SNRPA1, SNRPB2, SNRPD1, SNRPD2, SNRPD3, SNRPE, SNU13, SNX1, SNX6, SON, SORBS2, SPAG9, SPTAN1, SPTBN1, SPTBN2, SPTBN5, SQSTM1, SRRM1, SRRM2, SRRT, SRSF1, SRSF10, SRSF2, SRSF3, SRSF5, SRSF6, SRSF7, SSR4, SSRP1, STAG2, STAT3, STIP1, STOM, STOML2, STRN, STT3B, STUB1, STX12, SUB1, SUGT1, SUPT16H, SUPT4H1, SUPT6H, SURF4, SVIL, TBCD, TCOF1, TCP1, TFG, TFRC, TGFB1I1, TGM2, THRAP3, THY1, TJP1, TJP2, TLN1, TMED9, TMOD3, TMPO, TNPO1, TOM1, TOP2A, TP53BP1, TPD52L2, TPM1, TPM2, TPM3, TPM4, TPR, TRA2A, TRA2B, TRAP1, TRIM16, TRIM28, TRIP11, TSR1, TTC1, TUBA1B, TUBA1C, TUBA4A, TUBB, TUBB4A, TUBB4B, TUBB6, TUBB8, TUFM, U2AF2, UBA1, UBAP1, UBR5, UCHL5, UGGT1, UNC13D, UNC45A, UPF1, UQCRC1, UQCRC2, USO1, USP10, USP5, USP7, USP9X, UTP14A, VAMP3, VAPA, VAPB, VARS1, VAT1, VCL, VCP, VDAC1, VDAC2, VIM, VPS26A, VPS35, WASHC5, WBP11, WDR33, WDR43, WDR55, WTAP, XAB2, XIAP, XPO1, XRCC5, XRCC6, YLPM1, YWHAB, YWHAE, YWHAH, YWHAZ, ZC3H14, ZC3H4

Column: mmc2.xlsx-S3_identified_in_3_replicates_C-T_Gene_names; mmc2.xlsx-S4_all_quantified_t-test_C_v_A-Gene_names
Genes (819): AARS1, ABCF1, ABCF2, ACACA, ACIN1, ACLY, ACTL6A, ACTN1, ACTN4, ACTR1A, ACTR3, AHCY, AHNAK, AHNAK2, AIMP1, AIMP2, AKAP12, ALDH16A1, ALDH18A1, ALDH3A2, ALPL, ANKZF1, ANP32A, ANP32B, ANP32E, ANXA6, AP3D1, APEH, ARCN1, ASPH, ATAD3A, ATP5F1A, ATP5F1B, ATP5MG, ATP5PD, ATP5PO, ATP6V1A, ATXN10, BAG2, BAG3, BAG6, BANF1, BASP1, BAZ1B, BCAS2, BCLAF1, BICD2, BSG, BST2, BTF3, C1QBP, CACYBP, CAD, CALM1, CALR, CALU, CAMK2D, CAND1, CANX, CAPN2, CAPNS1, CAPRIN1, CAPZA1, CAPZA2, CAPZB, CAVIN1, CBX3, CCAR1, CCAR2, CCDC22, CCDC47, CCDC6, CCT2, CCT3, CCT4, CCT5, CCT6A, CCT7, CCT8, CD44, CDC37, CDC42, CDC5L, CDC73, CHD4, CIAO2B, CKAP4, CKB, CLINT1, CLIP1, CLNS1A, CLPX, CLTA, CLTC, CLU, CNOT12, CNOT9, COL12A1, COL5A1, COPA, COPB1, COPB2, COPE, COPG1, COPS2, COPS3, COPS4, COPS7A, COPS8, COPZ1, CORO1B, COX5A, CPS1, CPSF6, CPSF7, CRYAB, CSE1L, CSNK2A2, CSRP1, CTNNA1, CTPS1, CTTN, CUTA, CYB5R3, DARS1, DBN1, DBNL, DCD, DCTN1, DCTN2, DCTN4, DCTPP1, DDB1, DDI2, DDOST, DDX1, DDX17, DDX21, DDX23, DDX27, DDX39B, DDX42, DDX46, DDX5, DERA, DFFA, DHX15, DHX16, DHX9, DIAPH1, DKC1, DLST, DNAJA1, DNAJA2, DNAJB11, DNM1L, DNMBP, DPY30, DPYSL2, DRG1, DSG2, DSP, DYNC1H1, DYNC1I2, DYNC1LI1, DYNC1LI2, EBNA1BP2, ECE1, ECPAS, EDC4, EEF1B2, EEF1D, EEF1G, EEF2, EEF2K, EFTUD2, EHBP1L1, EHD2, EIF2B4, EIF2S1, EIF2S2, EIF3A, EIF3B, EIF3D, EIF3F, EIF3G, EIF3H, EIF3I, EIF3J, EIF3L, EIF4A1, EIF4A3, EIF4B, EIF4G1, EIF4G2, EIF5, EIF5B, EMC1, EMC7, ENG, ENO1, EPB41L2, EPHX1, EPM2AIP1, EPPK1, EPRS1, ERC1, ERH, ERP29, ERP44, ESYT1, EXOC3, EXOSC1, EXOSC10, EXOSC2, EXOSC3, EXOSC4, EXOSC5, EXOSC6, EXOSC7, EZR, FAM114A1, FASN, FEN1, FKBP11, FLII, FLNA, FLNB, FLNC, FLOT1, FLOT2, FUBP3, FXR1, FXR2, G3BP1, G3BP2, GALNT2, GANAB, GAPDH, GAPVD1, GATAD2B, GBE1, GCN1, GET3, GFPT1, GIT1, GNL1, GOLGA2, GOLGA3, GOLGB1, GOLIM4, GPKOW, GPS1, GRIPAP1, GRSF1, GSN, GSTP1, GTF2F1, GTF2F2, GTF2I, GTF3C1, H3C1, H3C15, H4C1, HADHA, HADHB, HAT1, HDAC1, HDGF, HDLBP, HEXIM1, HINT1, HIRIP3, HLA-A, HLA-C, HMOX1, HNRNPA0, HNRNPA2B1, HNRNPA3, HNRNPAB, HNRNPD, HNRNPDL, HNRNPF, HNRNPH1, HNRNPK, HNRNPL, HNRNPM, HNRNPR, HNRNPU, HNRNPUL1, HNRNPUL2, HP1BP3, HSD17B4, HSP90AA1, HSP90AB1, HSP90B1, HSPA5, HSPA8, HSPA9, HSPB1, HSPD1, HSPH1, HTATSF1, HUWE1, IARS1, IK, IMMT, IMPDH1, IMPDH2, INF2, IPO4, IPO9, IQGAP1, ITGA3, ITGAV, ITGB1, ITGB4, ITGB5, ITPR1, JUP, KARS1, KCMF1, KDM1A, KHDRBS1, KIF2A, KIF4A, KIF5B, KLC1, KLC2, KPNA2, KPNB1, KRT1, KRT10, KRT14, KRT16, KRT17, KRT18, KRT2, KRT5, KRT7, KRT8, KRT9, KTN1, LARP1, LARS1, LGALS1, LGALS3BP, LIMCH1, LMAN1, LMAN2, LMNA, LMNB1, LPP, LRPPRC, LRRC59, LRRFIP1, LSM2, LUC7L2, MACF1, MACROH2A1, MAD1L1, MAP1B, MAP4, MATR3, MCAM, MCM2, MCM3, MCM4, MCM5, MCM6, MCM7, MDC1, MDN1, MFAP1, MFF, MOCS3, MPRIP, MRE11, MRPL13, MRPL23, MRPS7, MSH2, MSH6, MSI2, MSLN, MSN, MT-CO2, MTHFD1, MTREX, MUC16, MVP, MYCBP, MYH10, MYH9, MYL6, MYL9, MYO1C, NACA, NAP1L1, NAP1L4, NCAPD2, NCAPH, NCBP1, NCBP2, NCOR1, NCOR2, NEDD8, NFATC2IP, NHERF1, NIBAN2, NNT, NOB1, NOL3, NOLC1, NOP2, NOP56, NPLOC4, NPM1, NPM3, NPR3, NPTN, NSUN2, NUBP2, NUCB1, NUCB2, NUCKS1, NUCLEOLIN, NUDT21, NUMA1, NUP93, OGDH, OXSR1, P3H1, P3H3, P4HA1, P4HA2, P4HB, PABPC4, PABPN1, PACSIN2, PACSIN3, PAICS, PALLD, PALM2AKAP2, PALMD, PAPSS1, PARP1, PC, PCBP1, PCNA, PDCD4, PDCD5, PDCD6, PDCD6IP, PDE3A, PDE4D, PDIA3, PDIA6, PDLIM5, PDLIM7, PDXDC1, PEG10, PELP1, PFDN2, PFDN5, PFN1, PGRMC1, PGRMC2, PHB1, PHB2, PHGDH, PKM, PKN2, PLA2G4A, PLAA, PLEC, PLIN3, PLOD1, PLOD3, PMVK, PNN, POLE3, POLR2A, POLR2B, PON2, PPIA, PPIB, PPL, PPM1G, PPP1CA, PPP1R12A, PPP1R13L, PPP1R18, PPP2CA, PPP2R1A, PRDX1, PRDX2, PRDX3, PRDX4, PRKAR1A, PRKAR2A, PRKCSH, PRKDC, PRMT5, PRP4K, PRPF19, PRPF3, PRPF4, PRPF40A, PRPF6, PRPF8, PRPS1, PRPS2, PRPSAP1, PRPSAP2, PRRC2C, PSMA1, PSMA2, PSMA3, PSMA4, PSMA5, PSMA6, PSMA7, PSMB1, PSMB3, PSMB4, PSMB5, PSMB8, PSMC1, PSMC2, PSMC3, PSMC4, PSMC5, PSMC6, PSMD1, PSMD11, PSMD12, PSMD13, PSMD14, PSMD2, PSMD3, PSMD4, PSMD5, PSMD6, PSMD7, PTBP1, PTGES3, PTPN23, PUF60, QTRT1, RAB14, RAB21, RAB5C, RABEP1, RABGAP1, RACK1, RAD21, RAD50, RALY, RANBP2, RANGAP1, RARS1, RBBP4, RBBP7, RBM10, RBM14, RBM25, RBM3, RBM33, RBM39, RCN1, RDX, RHOA, RHOC, RMDN3, RNF20, RNF213, RNF40, RNH1, RNPS1, RO60, ROCK2, RPA1, RPA2, RPA3, RPAP1, RPL10, RPL10A, RPL11, RPL12, RPL13, RPL13A, RPL15, RPL17, RPL18, RPL18A, RPL21, RPL22, RPL23, RPL24, RPL27, RPL27A, RPL28, RPL3, RPL30, RPL35A, RPL36, RPL38, RPL4, RPL5, RPL6, RPL7, RPL7A, RPL8, RPLP1, RPLP2, RPN1, RPN2, RPS11, RPS12, RPS13, RPS14, RPS15, RPS15A, RPS16, RPS17, RPS18, RPS19, RPS2, RPS21, RPS24, RPS3, RPS3A, RPS4X, RPS5, RPS6, RPS8, RPS9, RPSA, RRBP1, RTCB, RUVBL1, RUVBL2, S100A6, SART1, SCAMP3, SCRIB, SDF2L1, SEC16A, SEC22B, SEC23A, SEC23IP, SEC24C, SEC31A, SERPINH1, SET, SF3A1, SF3A3, SF3B1, SF3B2, SF3B3, SF3B4, SFXN1, SH3GL1, SHTN1, SKIC2, SKIC3, SLC25A5, SLC2A1, SLC3A2, SMARCA2, SMARCA4, SMARCC1, SMARCC2, SMARCE1, SMC1A, SMC2, SMC3, SMC4, SMU1, SNRNP200, SNRNP70, SNRPA, SNRPA1, SNRPB2, SNRPD1, SNRPD2, SNRPD3, SNRPE, SNU13, SNW1, SNX6, SON, SORBS2, SORD, SPAG9, SPTAN1, SPTBN1, SPTBN2, SQSTM1, SRRM1, SRRM2, SRRT, SRSF1, SRSF10, SRSF11, SRSF2, SRSF3, SRSF6, SRSF7, SRSF9, SSB, SSR4, SSRP1, STAT3, STIP1, STOM, STOML2, STRAP, STRN, STUB1, SUB1, SUGT1, SUPT16H, SUPT6H, SURF4, SWAP70, SYAP1, TBCD, TCOF1, TCP1, TERF2IP, TFG, TFRC, TGM2, THRAP3, TIMM8A, TJP1, TJP2, TLN1, TMED10, TMED9, TMOD3, TMPO, TNPO1, TOM1, TOMM70, TOP2A, TP53BP1, TPD52L2, TPM1, TPM2, TPM3, TPM4, TPP2, TPR, TRA2A, TRA2B, TRAP1, TRIM28, TRIP10, TRIP11, TRMT112, TSR1, TTC1, TTLL12, TUBA1B, TUBA1C, TUBA4A, TUBB, TUBB4A, TUBB4B, TUBB6, TUBB8, TUFM, TUSC1, U2AF2, UBA1, UBA2, UBAP2L, UBR5, UBTF, UBXN1, UGGT1, UNC45A, UPF1, UQCRC1, UQCRC2, USP10, USP5, USP7, VAMP3, VAPA, VAPB, VARS1, VAT1, VCL, VCP, VDAC1, VDAC2, VIM, VPS35, WASF2, WBP11, WDR1, WDR43, WDR44, XPO1, XRCC5, XRCC6, YLPM1, YWHAB, YWHAE, YWHAG, YWHAH, YWHAZ, ZC3H4, ZC3HAV1, ZYX
